Paper: PMC10971410
Gene lists read by software from the paper's tables and supplementary files (Rummagene). Names were converted to human gene symbols, whatever the organism studied; row order is not kept.

Column: sciadv.adj9600_sm.pdf-0-Unnamed_3
Genes (17): CD3D, CD3E, CD4, CD8A, CD8B, FOXP3, GNLY, GZMB, GZMK, IL2RA, IL7R, KLRF1, LEF1, PRF1, SELL, TCF7, XCL1
